Paper: PMC7502566
Source: Rummagene, which extracts columns of genes from supplementary tables. Genes are given as human symbols even where the study used another organism, and not in the table's order.

Column: main.nxml--Gene_symbol
Caption: Each gene expression was normalized to GAPDH or RPLP0. Primer sequences are listed in **Table 6**  Primer Sequences for RT-qPCRALK1ASCL2CA1CEACAM1CHGACLDN8DCLK1DEFA5E2F2GAPDHGUCA2ALGR5MKI67MUC2OCLNOLFM4PCNARPLP0TJP1
Genes (26): AK4, AKAP7, ARRDC3, ATP10B, COL4A4, DCBLD2, E2F2, FMN1, HOMER1, JCAD, KPNA4, MATR3, MBOAT2, NARS2, ORC5, PPP1R12B, PPP1R9A, PRKAB1, RAB6B, SATB2, SIRAL1, SLC26A2, TLN2, VAV3, ZC3H12C, ZNF704

Column: main.nxml--Gene
Genes (18): ASCL2, CA1, CEACAM1, CHGA, CLDN8, DCLK1, DEFA5, E2F2, GAPDH, GUCA2A, LGR5, MKI67, MUC2, OCLN, OLFM4, PCNA, RPLP0, TJP1
